Paper: PMC11819862
Gene lists read by software from the paper's tables and supplementary files (Rummagene). Names were converted to human gene symbols, whatever the organism studied; row order is not kept.

Column: nutrients-17-00457.nxml-Table_5-Name
Genes (5): BDNF, CD36, GAPDH, PTDSS1, PTDSS2
